Paper: PMC6811905
Source: Rummagene, which extracts columns of genes from supplementary tables. Genes are given as human symbols even where the study used another organism, and not in the table's order.

Column: main.nxml--Unnamed_0
Caption: which were upregulated and 152 were downregulated in fetal dermal fibroblasts (Fig. 1 and **Table 1**)  The 353 genes that were differentially expressed between adult and fetal dermal fibroblasts and organized based on p-values from duplicate samplesH19IGF2IGFBP5ACANIGFBP2GPC3AKR1C1FBN2NTN1SFRP2GALNT9IGSF3DESGLDNMESTAKR1C2THBS4SERPINF1RP11-632C17__A.1ASPNPAPPASOX11GSTT1F2RTSPAN18OLFM2EFEMP1POSTNALPLPLXNC1STC1SCG2HPCAL1CNN1PTK7AKAP12DSC3ITGA9SCUBE3EPHX1TRIM16LCDCP1GPM6BWBSCR17FAM101AOLFML2APCOLCE2GPX3XGPALMKIF21BFMODTMEM158A4GALTKRT14AKR1C3NDNFLPXNFOXF1RP11-400N13.3TNCFAM213ARUNX3MOXD1NOVTENM2GPC4APBB1IPTSPAN13AGPAT9LURAP1LRBP4COL23A1TP53I11KRTAP1-5HTRA3IL33ABCC9HAPLN1CACNA1GPEG10HOXC10CRLF1FAM87BPSG2SERPINE2EMILIN2ACTG2RARRES2SMOC2EGFL6NTMELNITGBL1ITM2AOLFM1ECEL1B4GALNT4PRELPKIAA0930L1CAMADAMTSL3TTYH2CHRNA1LOXL1CASQ2CDKN2AFNDC1MKNK2RASD1DKK1LRRC2PPP1R14ATNS3CACNA1HPCDH1AKR1B1PAX8-AS1LINC01139SPP1LINC00704TFPI2MYO1DLINC00574AGTLPPR4TNNT3RP11-109L13.1DOK5DPP4ADAMTS5LIFSERINC2SNORD3B-1TRIM58SRGNGALNT6CSF1COL25A1ST8SIA2SERPINB2SERPINH1APBA2ANXA3DPYSL3TBX1PTPRDPAPSS2IGDCC4HMGA2KIAA1644TSPAN33DOK4PLK2FBLN2GRIA1RPH3ALPGFFABP5FLRT3CYLDCDONSPON1PALLDDAAM2TMOD1CCDC3C1SGCNT3AC096772.6LRRN1ADAMTS7P1UCP2RP11-475N22.4ABI3BPGPRC5CCELF2BHMT2BCAT1RP3-428L16.2PODNMERTKEDIL3TPM3P9KIAA0040DSPSLC43A2NGFRLY6KMXRA5RP11-1407O15.2DUSP1CDKN2BPDGFDRP11-473M20.16RPTNDPPA4DFNB31TNFRSF1APRSS3CXCL14SGCDKRT7KIAA1522GADD45GRAPSNTBC1D7MYBL2CTD-2526A2.2CADM1SOBPKIFAP3CDK5RAP2HCKPIEZO2LINC00856TNFAIP2ITGA2KIF26AAJAP1SNHG5TPST1ARHGAP22GNPTABRP11-230G5.2BHLHE40NR0B1KCNMA1FLNCTSPYL5SLC6A6PENKMICAL2PEAR1TNNT2IGF2BP1ZNF664ELL2PARM1GKG0S2SNHG6LRRC15DIO2PAMR1HLXGLRXCOMPMAFF2RL2TRPC3PTGS1TACC2CNNM4CLEC2BE2F7AP000350.5HSPB8LOXL3KIAA1217CEBPBFAM21ABOCBRSK1METRAP1GAPCORO2AMTHFD2LGSTT2BMCM2B4GALNT3PAQR3VGLL4PHLDA1FOXO3FBXO32TRIM25FXYD6MMP10HIVEP3CYP26B1SUSD3RP3-508I15.20FCRLBY_RNACTD-2006C1.12ME1RNF19BARHGAP31-AS1RP11-982M15.8NR4A1IQCA1CPA3SLC7A11PDE3APCDH10GFRA1NFATC2CHST11LPIN2SNX33CFLARMYH10CYTL1RP11-472G23.3HLA-DOAPGRTMEM105TMEM151BAC023490.1RP11-412B14.2SLC35G2ARL4DDCLK2TNFSF9ADRA2CCCR7TRHCCND2RP11-137H2.6ABLIM3MAPK8IP2RP11-483I13.5UNC13DCPEARHGAP32FRAS1AP000525.9TRAF3IP2RFPL3EPHA5SHISA7RAB3CCNIH3PKD1P5RBM47PLEKHO2LYSTGPC6NESIGFBPL1RP11-388M20.1TMEM132CRP11-1348G14.4P2RX5RP11-253M7.1GCLCFBXO30BCL11BFGF14AHRANKRD9IGFN1
Genes (309): A4GALT, ABCC9, ABI3BP, ABLIM3, ACAN, ACTG2, ADAMTS5, ADAMTSL3, ADRA2C, AGT, AHR, AJAP1, AKAP12, AKR1B1, AKR1C1, AKR1C2, AKR1C3, ALPL, ANKRD9, ANXA3, APBA2, APBB1IP, ARHGAP22, ARHGAP32, ARL4D, ASPN, B4GALNT3, B4GALNT4, BCAT1, BCL11B, BHLHE40, BHMT2, BOC, BRSK1, C1S, CACNA1G, CACNA1H, CADM1, CASQ2, CCDC3, CCN3, CCND2, CCR7, CDCP1, CDK5RAP2, CDKN2A, CDKN2B, CDON, CEBPB, CELF2, CFLAR, CHRNA1, CHST11, CLEC2B, CNIH3, CNN1, CNNM4, COL23A1, COL25A1, COMP, CORO2A, CPA3, CPE, CRLF1, CSF1, CXCL14, CYLD, CYP26B1, CYTL1, DAAM2, DCLK2, DES, DIO2, DKK1, DOK4, DOK5, DPP4, DPPA4, DPYSL3, DRC11, DSC3, DSP, DUSP1, E2F7, ECEL1, EDIL3, EFEMP1, EGFL6, ELL2, ELN, EMILIN2, EPHA5, EPHX1, F2R, F2RL2, FABP5, FBLN2, FBN2, FBXO30, FBXO32, FCRLB, FGF14, FLNC, FLRT3, FMOD, FNDC1, FOXF1, FOXO3, FRAS1, FXYD6, G0S2, GADD45G, GALNT17, GALNT6, GALNT9, GCLC, GCNT3, GFRA1, GK, GLDN, GLRX, GNPTAB, GPAT3, GPC3, GPC4, GPC6, GPM6B, GPRC5C, GPX3, GRIA1, GSTT2B, HAPLN1, HCK, HIVEP3, HLA-DOA, HLX, HMGA2, HOXC10, HPCAL1, HSPB8, HTRA3, IGDCC4, IGF2, IGF2BP1, IGFBP2, IGFBP5, IGFBPL1, IGFN1, IGSF3, IL33, ITGA2, ITGA9, ITGBL1, ITM2A, KCNMA1, KIAA0040, KIAA0930, KIAA1217, KIF21B, KIF26A, KIFAP3, KRT14, KRT7, KRTAP1-5, L1CAM, LIF, LOXL1, LOXL3, LPIN2, LPXN, LRRC15, LRRC2, LRRN1, LURAP1L, LY6K, LYST, MAF, MAPK8IP2, MCM2, ME1, MERTK, MEST, MET, MICAL2, MKNK2, MMP10, MOXD1, MTHFD2L, MXRA5, MYBL2, MYH10, MYO1D, NDNF, NES, NFATC2, NGFR, NHSL3, NR0B1, NR4A1, NTM, NTN1, OLFM1, OLFM2, OLFML2A, P2RX5, PALLD, PALM, PAMR1, PAPPA, PAPSS2, PAQR3, PARM1, PCDH1, PCDH10, PCOLCE2, PDE3A, PDGFD, PEAR1, PEG10, PENK, PGF, PGR, PHLDA1, PIEZO2, PLEKHO2, PLK2, PLPPR4, PLXNC1, PODN, POSTN, PPP1R14A, PRELP, PRSS3, PRXL2A, PSG2, PTGS1, PTK7, PTPRD, RAB3C, RAP1GAP, RAPSN, RARRES2, RASD1, RBM47, RBP4, RFPL3, RNF19B, RPH3AL, RPTN, RUNX3, SCG2, SCUBE3, SERINC2, SERPINB2, SERPINE2, SERPINF1, SERPINH1, SFRP2, SGCD, SHISA7, SHISAL1, SLC35G2, SLC43A2, SLC6A6, SLC7A11, SMOC2, SNX33, SOBP, SOX11, SPP1, SRGN, ST8SIA2, STC1, SUSD3, TACC2, TBX1, TENM2, TFPI2, THBS4, TMEM132C, TMEM151B, TMEM158, TMOD1, TNC, TNFAIP2, TNFRSF1A, TNFSF9, TNNT2, TNNT3, TNS3, TP53I11, TPST1, TRAF3IP2, TRH, TRIM25, TRIM58, TRPC3, TSPAN13, TSPAN18, TSPAN33, TSPYL5, TTYH2, UCP2, UNC13D, VGLL4, WASHC2A, WHRN, XG, ZNF664

Column: main.nxml--Feature_gene_name
Genes (310): A4GALT, ABCC9, ABI3BP, ABLIM3, ACAN, ACTG2, ADAMTS5, ADAMTSL3, ADRA2C, AGT, AHR, AJAP1, AKAP12, AKR1B1, AKR1C1, AKR1C2, AKR1C3, ALPL, ANKRD9, ANXA3, APBA2, APBB1IP, ARHGAP22, ARHGAP32, ARL4D, ASPN, B4GALNT3, B4GALNT4, BCAT1, BCL11B, BHLHE40, BHMT2, BOC, BRSK1, C1S, CACNA1G, CACNA1H, CADM1, CASQ2, CCDC3, CCND2, CCR7, CDCP1, CDK5RAP2, CDKN2A, CDKN2B, CDON, CEBPB, CELF2, CFLAR, CHRNA1, CHST11, CLEC2B, CNIH3, CNN1, CNNM4, COL23A1, COL25A1, COMP, CORO2A, CPA3, CPE, CRLF1, CSF1, CXCL14, CYLD, CYP26B1, CYTL1, DAAM2, DCLK2, DES, DIO2, DKK1, DOK4, DOK5, DPP4, DPPA4, DPYSL3, DRC11, DSC3, DSP, DUSP1, E2F7, ECEL1, EDIL3, EFEMP1, EGFL6, ELL2, ELN, EMILIN2, EPHA5, EPHX1, F2R, F2RL2, FABP5, FBLN2, FBN2, FBXO30, FBXO32, FCRLB, FGF14, FLNC, FLRT3, FMOD, FNDC1, FOXF1, FOXO3, FRAS1, FXYD6, G0S2, GADD45G, GALNT17, GALNT6, GALNT9, GCLC, GCNT3, GFRA1, GK, GLDN, GLRX, GNPTAB, GPC3, GPC4, GPC6, GPM6B, GPRC5C, GPX3, GRIA1, GSTT1, GSTT2B, HAPLN1, HCK, HIVEP3, HLA-DOA, HLX, HMGA2, HOXC10, HPCAL1, HSPB8, HTRA3, IGDCC4, IGF2, IGF2BP1, IGFBP2, IGFBP5, IGFBPL1, IGFN1, IGSF3, IL33, ITGA2, ITGA9, ITGBL1, ITM2A, KCNMA1, KIAA0040, KIAA0930, KIAA1217, KIF21B, KIF26A, KIFAP3, KRT14, KRT7, KRTAP1-5, L1CAM, LIF, LOXL1, LOXL3, LPIN2, LPXN, LRRC15, LRRC2, LRRN1, LURAP1L, LY6K, LYST, MAF, MAPK8IP2, MCM2, ME1, MERTK, MEST, MET, MICAL2, MKNK2, MMP10, MOXD1, MTHFD2L, MXRA5, MYBL2, MYH10, MYO1D, NDNF, NES, NFATC2, NGFR, NHSL3, NR0B1, NR4A1, NTM, NTN1, OLFM1, OLFM2, OLFML2A, P2RX5, PALLD, PALM, PAMR1, PAPPA, PAPSS2, PAQR3, PARM1, PCDH1, PCDH10, PCOLCE2, PDE3A, PDGFD, PEAR1, PEG10, PENK, PGF, PGR, PHLDA1, PIEZO2, PLEKHO2, PLK2, PLPPR4, PLXNC1, PODN, POSTN, PPP1R14A, PRELP, PRSS3, PRXL2A, PSG2, PTGS1, PTK7, PTPRD, RAB3C, RAP1GAP, RAPSN, RARRES2, RASD1, RBM47, RBP4, RFLNA, RFPL3, RNF19B, RPH3AL, RPTN, RUNX3, SCG2, SCUBE3, SERINC2, SERPINB2, SERPINE2, SERPINF1, SERPINH1, SFRP2, SGCD, SHISA7, SHISAL1, SLC35G2, SLC43A2, SLC6A6, SLC7A11, SMOC2, SNX33, SOBP, SOX11, SPON1, SPP1, SRGN, ST8SIA2, STC1, SUSD3, TACC2, TBC1D7, TBX1, TENM2, TFPI2, THBS4, TMEM132C, TMEM151B, TMEM158, TMOD1, TNC, TNFAIP2, TNFRSF1A, TNFSF9, TNNT2, TNNT3, TNS3, TP53I11, TPST1, TRAF3IP2, TRH, TRIM25, TRIM58, TRPC3, TSPAN13, TSPAN18, TSPAN33, TSPYL5, TTYH2, UCP2, UNC13D, VGLL4, WHRN, XG, ZNF664
